Paper: PMC12848149
Source: Rummagene, which extracts columns of genes from supplementary tables. Genes are given as human symbols even where the study used another organism, and not in the table's order.

Column: DataSheet2.docx-0-Housekeeping_gene
Genes (9): NR5A1 AGTR1 ACTB MC2R CYP11B1 CYP11B2 HSD3B2 CYP17A1 CYP21A2

Column: DataSheet4.docx-0-DEHP; DataSheet4.docx-1-DiBP; DataSheet4.docx-2-DEHA; DataSheet4.docx-3-DEHT; DataSheet4.docx-4-DINCH; and 1 more
Genes (8): CYP11B1 CYP21A2 SULT2A1 HSD3B2 CYP11B2 CYP17A1 HSD17B3 CYP19A1

Column: DataSheet5.docx-0-Mixture_DEHP_DiBP_DiNP_DEHA_DEHT_DINCH
Genes (9): HSD3B2 CYP11B1 NR5A1 CYP21A2 AGTR1 STAR MC2R CYP11B2 CYP17A1
